Paper: PMC10936109
Gene lists read by software from the paper's tables and supplementary files (Rummagene). Names were converted to human gene symbols, whatever the organism studied; row order is not kept.

Column: 12883_2024_3589_MOESM1_ESM.xlsx-Mitochondrial-associated-Supplementary_table_1_Gene_names_of_associated_with_mitochondria_and_PND_identified_from_databases
Genes (1805): AADAT, AARS2, AASS, ABAT, ABCA12, ABCA8, ABCA9, ABCB10, ABCB6, ABCB7, ABCB8, ABCD1, ABCD2, ABCD3, ABCE1, ABCF2, ABCG1, ABCG2, ABHD10, ABHD11, ABHD6, ABL1, ACAA1, ACAA2, ACACA, ACACB, ACAD10, ACAD11, ACAD8, ACAD9, ACADL, ACADM, ACADS, ACADSB, ACADVL, ACAT1, ACBD3, ACCS, ACLY, ACO1, ACO2, ACOD1, ACOT11, ACOT13, ACOT2, ACOT7, ACOT8, ACOT9, ACOX1, ACOX3, ACP6, ACSBG2, ACSF2, ACSF3, ACSL1, ACSL3, ACSL4, ACSL5, ACSL6, ACSM1, ACSM2A, ACSM2B, ACSM3, ACSM4, ACSM5, ACSM6, ACSS1, ACSS3, ACYP2, ADAM12, ADAP2, ADCK1, ADCK2, ADCK5, ADCY10, ADH5, ADHFE1, ADO, ADPRS, AFF4, AFG1L, AFG2A, AFG3L2, AGAP2, AGK, AGMAT, AGPAT4, AGPAT5, AGPS, AGR2, AGTPBP1, AGXT, AGXT2, AHCYL1, AIFM1, AIFM2, AIFM3, AIP, AK2, AK3, AK4, AKAP1, AKAP10, AKAP8, AKR1B10, AKR7A2, AKT1, AKT3, ALAS1, ALAS2, ALB, ALDH18A1, ALDH1B1, ALDH1L1, ALDH1L2, ALDH2, ALDH3A2, ALDH4A1, ALDH5A1, ALDH6A1, ALDH7A1, ALDH9A1, ALDOC, ALKBH1, ALKBH3, ALKBH7, ALOX12, AMACR, AMBRA1, AMT, ANGEL2, ANTKMT, ANXA1, ANXA10, AP2M1, APEX1, APEX2, APOO, APOOL, ARAF, ARF5, ARG2, ARGLU1, ARL2, ARL2BP, ARL6IP5, ARMC1, ARMC10, ARMCX1, ARMCX2, ARMCX3, ARMCX6, ARMS2, ARRB2, ARSB, AS3MT, ASAH2, ASB9, ASPNAT, ASS1, ATAD1, ATAD3A, ATAD3B, ATCAY, ATF2, ATG12, ATG2A, ATG2B, ATG3, ATG4A, ATG4B, ATG4C, ATG4D, ATG5, ATG7, ATG9A, ATIC, ATP23, ATP2A1, ATP5F1A, ATP5F1B, ATP5F1C, ATP5F1D, ATP5F1E, ATP5IF1, ATP5MC1, ATP5MC2, ATP5MC3, ATP5ME, ATP5MF, ATP5MF-PTCD1, ATP5MG, ATP5MGL, ATP5MJ, ATP5MK, ATP5PB, ATP5PD, ATP5PF, ATP5PO, ATP6V1A, ATP6V1E1, ATP7A, ATP7B, ATPAF1, ATPAF2, ATPSCKMT, ATXN3, AUH, AURKAIP1, AVP, AZIN2, BAD, BAG1, BAG5, BAK1, BAX, BBC3, BBOX1, BCAP31, BCAT1, BCAT2, BCKDHA, BCKDHB, BCKDK, BCL2, BCL2A1, BCL2L1, BCL2L10, BCL2L11, BCL2L13, BCL2L2, BCLAF3, BCO2, BCS1L, BDH1, BDH2, BDNF, BECN1, BFSP1, BHLHA15, BID, BIK, BLID, BLOC1S1, BLOC1S2, BMF, BNIP1, BNIP3, BNIP3L, BOK, BOLA1, BOLA3, BPHL, BRAF, BRD8, BRI3BP, BRINP3, BSG, BTD, C14orf119, C15orf61, C15orf62, C19orf12, C1QBP, C2orf69, C5orf63, C6orf136, C8orf82, CA5A, CA5B, CABS1, CAMK2A, CANX, CAPN10, CAPRIN2, CARD19, CARS2, CASP1, CASP2, CASP3, CASP4, CASP7, CASP8, CASP8AP2, CASP9, CASQ1, CAT, CAV2, CAVIN1, CBR3, CBR4, CCAR2, CCDC127, CCDC136, CCDC51, CCDC90B, CCK, CCT7, CD24, CDK1, CDK5RAP1, CDK7, CDKN2A, CDS2, CEBPA, CEP89, CERK, CERT1, CFAP45, CFAP91, CHAT, CHCHD1, CHCHD10, CHCHD2, CHCHD3, CHCHD4, CHCHD5, CHCHD6, CHCHD7, CHDH, CHMP2B, CHPF, CHPT1, CIAPIN1, CIDEA, CISD1, CISD2, CISD3, CKB, CKMT1A, CKMT1B, CKMT2, CLIC1, CLIC4, CLN3, CLN8, CLPB, CLPP, CLPX, CLTC, CLU, CLUH, CLYBL, CMC1, CMC2, CMC4, CMPK2, CNP, COA1, COA3, COA4, COA5, COA6, COA7, COA8, COASY, COMT, COMTD1, COQ10A, COQ10B, COQ2, COQ3, COQ4, COQ5, COQ6, COQ7, COQ8A, COQ8B, COQ9, COX10, COX11, COX14, COX15, COX16, COX17, COX18, COX19, COX20, COX4I1, COX4I2, COX5A, COX5B, COX6A1, COX6A2, COX6B1, COX6B2, COX6C, COX7A1, COX7A2, COX7A2L, COX7B, COX7B2, COX7C, COX8A, COX8C, COXFA4, COXFA4L3, CPOX, CPS1, CPT1A, CPT1B, CPT1C, CPT2, CRAT, CRLS1, CROT, CRY1, CRYAB, CRYM, CRYZ, CS, CSDE1, CSKMT, CTPS2, CTSA, CTSB, CTU1, CTU2, CXADR, CYB5A, CYB5B, CYB5R1, CYB5R2, CYB5R3, CYBA, CYBB, CYC1, CYCS, CYP11A1, CYP11B1, CYP11B2, CYP17A1, CYP1A1, CYP1B1, CYP24A1, CYP27A1, CYP27B1, CYP2D6, CYP2E1, D2HGDH, DACT2, DAO, DAOA, DAP3, DARS2, DBI, DBT, DCAF5, DCAKD, DCPS, DCXR, DDAH1, DDAH2, DDIT4, DDX23, DDX28, DDX3X, DECR1, DEGS1, DELE1, DEPP1, DGAT2, DGLUCY, DGUOK, DHFR2, DHODH, DHRS1, DHRS2, DHRS4, DHRS7B, DHTKD1, DHX29, DHX30, DHX32, DHX57, DIABLO, DIAPH2, DISC1, DLAT, DLD, DLST, DMAC1, DMAC2, DMAC2L, DMGDH, DMPK, DNA2, DNAJA1, DNAJA3, DNAJC11, DNAJC15, DNAJC19, DNAJC27, DNAJC28, DNAJC30, DNAJC4, DNAJC5, DNLZ, DNM1L, DNM3, DPYSL2, DRG2, DSP, DTYMK, DUS2, DUSP21, DUSP26, DUT, DYNLL1, DYNLL2, E2F1, EARS2, ECH1, ECHDC1, ECHDC2, ECHDC3, ECHS1, ECI1, ECI2, ECSIT, EEFSEC, EFHD1, EHHADH, ELAC2, ELK1, ELK3, ELN, EMC2, EMC8, ENDOG, ENOSF1, EPAS1, EPHA4, EPHX2, ERAL1, ERBB4, ERCC6L2, ERN1, ESR2, ETFA, ETFB, ETFBKMT, ETFDH, ETFRF1, ETHE1, ETNPPL, EXD2, EXOG, EYA2, FABP1, FADS1, FAHD1, FAHD2A, FAM110B, FAM162A, FAM185A, FAM32A, FANCG, FARS2, FASN, FASTK, FASTKD1, FASTKD2, FASTKD3, FASTKD4, FASTKD5, FBXL4, FBXO7, FDPS, FDX1, FDX2, FDXR, FECH, FEN1, FEZ1, FGR, FH, FHIT, FIBP, FIS1, FITM2, FKBP10, FKBP4, FKBP8, FLAD1, FLCN, FLVCR1, FMC1, FNDC1, FOXO1, FOXRED1, FPGS, FSIP2, FTH1, FTMT, FUNDC1, FUNDC2, FXN, FYN, G0S2, GABARAP, GABARAPL1, GABARAPL2, GADD45GIP1, GARS1, GATB, GATC, GATD3, GATM, GBF1, GCAT, GCDH, GCK, GCKR, GCLC, GCLM, GCSH, GDAP1, GFER, GFM1, GFM2, GGCT, GHITM, GIMAP5, GIMAP8, GJA1, GK, GK2, GK3, GLDC, GLOD4, GLRX, GLRX2, GLRX5, GLS, GLS2, GLUD1, GLUD2, GLUL, GLYAT, GLYATL1, GLYATL2, GLYATL3, GLYCTK, GM2A, GMPPB, GNL3L, GNPAT, GOLPH3, GOT2, GPAM, GPAT2, GPD1, GPD2, GPER1, GPRC5C, GPT2, GPX1, GPX4, GRAMD4, GRHPR, GRN, GRPEL1, GRPEL2, GRSF1, GSDMC, GSK3A, GSK3B, GSR, GSTK1, GSTP1, GSTZ1, GTPBP10, GTPBP3, GTPBP6, GTPBP8, GUF1, GUK1, GZMB, H6PD, HAAO, HADH, HADHA, HADHB, HAGH, HAO2, HAP1, HARS2, HAX1, HCCS, HCFC1, HCLS1, HDDC2, HDGFL2, HDHD3, HDHD5, HEATR1, HEBP1, HEBP2, HEMK1, HERC2, HGF, HIBADH, HIBCH, HIF1A, HIGD1A, HIGD2A, HINT1, HINT2, HINT3, HIVEP1, HK1, HK2, HK3, HLCS, HMGCL, HMGCS2, HOGA1, HOXB9, HPDL, HRK, HSCB, HSD17B10, HSD17B4, HSD17B8, HSD3B1, HSD3B2, HSDL1, HSDL2, HSH2D, HSP90AA1, HSP90AB1, HSPA1A, HSPA1L, HSPA2, HSPA4, HSPA5, HSPA9, HSPB7, HSPD1, HSPE1, HTATIP2, HTD2, HTRA2, HTT, IARS2, IBA57, IDE, IDH1, IDH2, IDH3A, IDH3B, IDH3G, IDI1, IER3, IFI27, IFI6, IFIT2, IFIT3, IGF1, ILF3, IMMP1L, IMMP2L, IMMT, INF2, IQCE, IQCN, IREB2, ISCA1, ISCA2, ISCU, ISL1, ISOC2, IVD, JTB, JUN, KANK2, KARS1, KCNJ11, KCNJ8, KCTD14, KGD4, KIF1B, KIFBP, KLK6, KMO, KRAS, KRT5, KYAT3, KYNU, L2HGDH, LACTB, LACTB2, LAP3, LARS2, LDHA, LDHAL6B, LDHB, LDHD, LETM1, LETM2, LETMD1, LGALS3, LIAS, LIG1, LIG3, LIN28B, LIPF, LIPT1, LIPT2, LMNA, LONP1, LPIN1, LRP5, LRPPRC, LRRC10, LRRC59, LRRK1, LRRK2, LYN, LYPLA1, LYPLAL1, LYRM1, LYRM2, LYRM4, LYRM7, LYRM9, MACROD1, MAIP1, MALSU1, MAN2A1, MAOA, MAOB, MAP1B, MAP1LC3A, MAP1LC3B, MAP1LC3B2, MAP1LC3C, MAP1S, MAP2K1, MAP2K2, MAP3K1, MAPK1, MAPK10, MAPK12, MAPK14, MAPK3, MAPK8, MAPK8IP1, MAPK9, MAPT, MARCHF5, MARK2, MARS2, MAT2B, MAVS, MCAT, MCCC1, MCCC2, MCCD1, MCEE, MCL1, MCRIP2, MCU, MCUB, MCUR1, MDH1, MDH2, ME1, ME2, ME3, MECP2, MECR, MED7, MEF2A, MEF2C, METAP1D, METTL15, METTL17, METTL4, METTL5, METTL8, MFF, MFN1, MFN2, MGARP, MGME1, MGST1, MGST3, MICOS10, MICOS10-NBL1, MICOS13, MICU1, MICU2, MICU3, MIEF1, MIEF2, MIGA1, MIGA2, MIMS1, MIMS2, MIPEP, MISO1, MIX23, MLLT11, MLXIP, MLYCD, MMAA, MMAB, MMACHC, MMADHC, MMP2, MMUT, MOAP1, MOBP, MOCS1, MPC1, MPC1L, MPC2, MPDU1, MPG, MPO, MPP7, MPST, MPV17, MPV17L, MPV17L2, MRM1, MRM2, MRM3, MRPL1, MRPL10, MRPL11, MRPL12, MRPL13, MRPL14, MRPL15, MRPL16, MRPL17, MRPL18, MRPL19, MRPL2, MRPL20, MRPL21, MRPL22, MRPL23, MRPL24, MRPL27, MRPL28, MRPL3, MRPL30, MRPL32, MRPL33, MRPL34, MRPL35, MRPL36, MRPL37, MRPL38, MRPL39, MRPL4, MRPL40, MRPL41, MRPL42, MRPL43, MRPL44, MRPL45, MRPL46, MRPL47, MRPL48, MRPL49, MRPL50, MRPL51, MRPL52, MRPL53, MRPL54, MRPL55, MRPL57, MRPL58, MRPL9, MRPS10, MRPS11, MRPS12, MRPS14, MRPS15, MRPS16, MRPS17, MRPS18A, MRPS18B, MRPS18C, MRPS2, MRPS21, MRPS22, MRPS23, MRPS24, MRPS25, MRPS26, MRPS27, MRPS28, MRPS30, MRPS31, MRPS33, MRPS34, MRPS35, MRPS5, MRPS6, MRPS7, MRPS9, MRRF, MRS2, MSRA, MSRB2, MSRB3, MSTO1, MT-ATP6, MT-ATP8, MT-CO1, MT-CO2, MT-CO3, MT-CYB, MT-ND1, MT-ND2, MT-ND3, MT-ND4, MT-ND4L, MT-ND5, MT-ND6, MTARC1, MTARC2, MTCH1, MTCH2, MTCP1, MTERF1, MTERF2, MTERF3, MTERF4, MTFMT, MTFP1, MTFR1, MTFR1L, MTFR2, MTG1, MTG2, MTHFD1, MTHFD1L, MTHFD2, MTHFD2L, MTHFS, MTIF2, MTIF3, MTM1, MTO1, MTOR, MTPAP, MTRES1, MTRF1, MTRF1L, MTRFR, MTUS1, MTX1, MTX2, MTX3, MUL1, MUTYH, MYCBP, MYG1, MYH10, MYH14, MYL10, MYO19, MYO1C, MYOC, MYOM2, NADK2, NAGS, NAIF1, NAPG, NARS1, NARS2, NAXD, NAXE, NBR1, NCBP1, NDFIP2, NDUFA1, NDUFA10, NDUFA11, NDUFA12, NDUFA13, NDUFA2, NDUFA3, NDUFA5, NDUFA6, NDUFA7, NDUFA8, NDUFA9, NDUFAB1, NDUFAF1, NDUFAF2, NDUFAF3, NDUFAF4, NDUFAF5, NDUFAF6, NDUFAF7, NDUFAF8, NDUFB1, NDUFB10, NDUFB11, NDUFB2, NDUFB3, NDUFB4, NDUFB5, NDUFB6, NDUFB7, NDUFB8, NDUFB9, NDUFC1, NDUFC2, NDUFC2-KCTD14, NDUFS1, NDUFS2, NDUFS3, NDUFS4, NDUFS5, NDUFS6, NDUFS7, NDUFS8, NDUFV1, NDUFV2, NDUFV3, NECTIN2, NEFH, NEFL, NELFE, NEU4, NFKB1, NFS1, NFU1, NGB, NGRN, NIF3L1, NIPSNAP1, NIPSNAP2, NIPSNAP3A, NIPSNAP3B, NIT1, NIT2, NLN, NLRP5, NLRX1, NME1-NME2, NME3, NME4, NME6, NMNAT3, NMT1, NNT, NOA1, NOCT, NOL3, NOL6, NOL7, NOP14, NOS1, NOS3, NOX4, NPTX1, NR3C1, NRDC, NRF1, NSUN2, NSUN3, NSUN4, NT5C, NT5C3A, NT5DC2, NT5DC3, NT5M, NTHL1, NUBPL, NUDT1, NUDT13, NUDT19, NUDT2, NUDT5, NUDT6, NUDT8, NUDT9, NVL, NXNL1, OAS1, OAS2, OAT, OCIAD1, OCIAD2, OGA, OGDH, OGDHL, OGG1, OGT, OLFM4, OMA1, OPA1, OPA3, OPRD1, OSBPL1A, OSGEPL1, OTC, OXA1L, OXCT1, OXCT2, OXLD1, OXNAD1, OXR1, OXSM, P2RY1, P2RY12, P4HA1, PABPC5, PACRG, PACS2, PAICS, PAK5, PALLD, PAM16, PANK2, PARG, PARK7, PARL, PARS2, PC, PCBD2, PCCA, PCCB, PCK2, PDE12, PDE2A, PDF, PDHA1, PDHA2, PDHB, PDHX, PDK1, PDK2, PDK3, PDK4, PDP1, PDP2, PDPR, PDSS1, PDSS2, PECR, PEMT, PERP, PET100, PET117, PEX11B, PEX5, PFDN2, PFDN4, PGAM5, PGR, PGS1, PHB1, PHB2, PHYH, PHYHIPL, PHYKPL, PI4K2A, PI4KB, PICK1, PID1, PIF1, PIGBOS1, PIM2, PIN4, PINK1, PINX1, PISD, PITRM1, PKM, PLA2G15, PLA2G2A, PLA2G4A, PLA2G4B, PLA2G6, PLD6, PLGRKT, PLIN5, PLN, PLPBP, PLSCR3, PMAIP1, PMPCA, PMPCB, PNKD, PNPLA7, PNPLA8, PNPO, PNPT1, POLB, POLD3, POLDIP2, POLG, POLG2, POLQ, POLR1G, POLRMT, PON2, POP7, POR, PPA2, PPARGC1A, PPARGC1B, PPIF, PPL, PPM1E, PPM1K, PPOX, PPP1CC, PPP1R15A, PPP2CA, PPP2CB, PPP2R1A, PPP2R2B, PPP2R3C, PPP3CA, PPP3CC, PPP3R1, PPTC7, PRDX1, PRDX2, PRDX3, PRDX4, PRDX5, PRDX6, PRELID1, PRELID2, PRELID3A, PRELID3B, PREPL, PRIMPOL, PRKACA, PRKCA, PRKCD, PRKCE, PRKN, PRNP, PRODH, PRODH2, PRORP, PRR5L, PRSS35, PRXL2A, PSAP, PSEN1, PSEN2, PSMB3, PSMD10, PSTK, PTCD1, PTCD2, PTCD3, PTEN, PTGES2, PTGR3, PTPMT1, PTPN11, PTRH1, PTRH2, PTS, PUF60, PUS1, PUSL1, PXMP2, PXMP4, PYCARD, PYCR1, PYCR2, PYURF, QDPR, QRSL1, QTRT1, QTRT2, RAB11A, RAB11B, RAB11FIP5, RAB1B, RAB24, RAB29, RAB32, RAB35, RAB3A, RAB3D, RAB40AL, RAB5IF, RAB8B, RACK1, RAD51, RAD51C, RAF1, RAI1, RAI14, RAP1GDS1, RARS1, RARS2, RBFA, RCC1L, RDH13, RDH14, RECQL4, REEP1, REXO2, RFK, RGS2, RHBDD1, RHOT1, RHOT2, RIDA, RILP, RIPK1, RIPK3, RIPOR2, RMDN1, RMDN2, RMDN3, RMND1, RNASEH1, RNASEL, RNF144B, RNF185, RNF5, ROMO1, RPIA, RPL10A, RPL35A, RPP14, RPS14, RPS3, RPS6KA6, RPS6KB1, RPUSD3, RPUSD4, RRM2B, RRP15, RSAD1, RSAD2, RTL10, RTN4IP1, RUMY1, RUNX1T1, SACS, SAMM50, SARDH, SARM1, SARS2, SCCPDH, SCO1, SCO2, SCP2, SDHA, SDHAF1, SDHAF2, SDHAF3, SDHAF4, SDHB, SDHC, SDHD, SDR39U1, SDS, SDSL, SECISBP2, SELENOO, SEPTIN4, SERAC1, SERHL2, SESN2, SETD9, SFN, SFXN1, SFXN2, SFXN3, SFXN4, SFXN5, SGK1, SH3BP5, SH3GLB1, SHARPIN, SHC1, SHMT1, SHMT2, SHOX2, SIAH3, SIRT1, SIRT3, SIRT4, SIRT5, SIVA1, SLC16A1, SLC22A4, SLC25A1, SLC25A10, SLC25A11, SLC25A12, SLC25A13, SLC25A14, SLC25A15, SLC25A16, SLC25A17, SLC25A18, SLC25A19, SLC25A2, SLC25A20, SLC25A21, SLC25A22, SLC25A23, SLC25A24, SLC25A25, SLC25A26, SLC25A27, SLC25A28, SLC25A29, SLC25A3, SLC25A30, SLC25A31, SLC25A32, SLC25A33, SLC25A34, SLC25A35, SLC25A36, SLC25A37, SLC25A38, SLC25A39, SLC25A4, SLC25A40, SLC25A41, SLC25A42, SLC25A43, SLC25A44, SLC25A45, SLC25A46, SLC25A47, SLC25A48, SLC25A5, SLC25A51, SLC25A52, SLC25A53, SLC25A6, SLC27A2, SLC27A3, SLC30A6, SLC30A9, SLC35B3, SLC35F6, SLC3A1, SLC44A1, SLC4A5, SLC8A3, SLC8B1, SLC9A1, SLC9A6, SLC9B2, SLIRP, SLIT3, SMCP, SMDT1, SMIM20, SMIM8, SNAP29, SNCA, SNCB, SND1, SNN, SNPH, SOD1, SOD2, SORD, SOX10, SOX4, SPARC, SPART, SPATA18, SPATA19, SPATA20, SPG7, SPHK2, SPHKAP, SPIRE1, SPNS1, SPR, SPRYD4, SPTLC2, SQOR, SRC, SRI, SRP19, SSBP1, STAP1, STAR, STARD13, STARD3, STARD7, STAT3, STING1, STK11, STOM, STOML2, STX17, STXBP1, STYXL1, SUCLA2, SUCLG1, SUCLG2, SUGCT, SUOX, SUPV3L1, SURF1, SYBU, SYNE2, SYNJ2BP, SYNJ2BP-COX16, TACO1, TAMM41, TAP1, TARS2, TAT, TATDN3, TBC1D15, TCAIM, TCHP, TCIRG1, TDRD7, TDRKH, TEFM, TERT, TFAM, TFB1M, TFB2M, TFDP1, TGM2, TH, THEM4, THEM5, THG1L, THNSL1, TIMCC, TIMM10, TIMM10B, TIMM13, TIMM17A, TIMM17B, TIMM21, TIMM22, TIMM23, TIMM23B, TIMM29, TIMM44, TIMM50, TIMM8A, TIMM8B, TIMM9, TIMMDC1, TK2, TMEM102, TMEM11, TMEM126A, TMEM126B, TMEM143, TMEM14C, TMEM160, TMEM177, TMEM186, TMEM205, TMEM65, TMEM70, TMEM8B, TMLHE, TMTC1, TNFRSF1A, TNFSF10, TNNC1, TNRC18, TOMM20, TOMM20L, TOMM22, TOMM34, TOMM40, TOMM40L, TOMM5, TOMM6, TOMM7, TOMM70, TOP1MT, TOP3A, TP53, TP53AIP1, TP73, TPO, TPP1, TRAF3, TRAF6, TRAK1, TRAK2, TRAP1, TRIAP1, TRIM31, TRIM39, TRIT1, TRMT1, TRMT10C, TRMT2B, TRMT5, TRMT61B, TRMU, TRNT1, TRUB2, TSFM, TSHZ3, TSPO, TSPOAP1, TST, TSTD1, TSTD3P, TTC19, TTC3, TUFM, TUSC2, TUSC3, TWNK, TXN, TXN2, TXNIP, TXNRD1, TXNRD2, TYMP, TYMS, UACA, UBA1, UBB, UBIAD1, UCHL1, UCP1, UCP2, UCP3, UNG, UQCC1, UQCC2, UQCC3, UQCC4, UQCC5, UQCR10, UQCR11, UQCRB, UQCRC1, UQCRC2, UQCRFS1, UQCRH, UQCRQ, URI1, UROS, USP30, USP48, UXS1, UXT, VAMP1, VAMP8, VARS1, VARS2, VASN, VAT1, VDAC1, VDAC2, VDAC3, VHL, VHLL, VPS13D, VPS25, VRK2, VWA8, WARS2, WDR45, WDR45B, WIPI1, WIPI2, WWOX, XAF1, XPNPEP3, XRCC3, YARS2, YBEY, YKT6, YME1L1, YRDC, YWHAB, YWHAE, YWHAG, YWHAH, YWHAQ, YWHAZ, ZBED8, ZDHHC8, ZFHX3, ZFYVE1, ZMIZ2, ZNF202, ZNF205

Column: 12883_2024_3589_MOESM1_ESM.xlsx-PND-associated-PND-associated_genes
Genes (587): AAAS, AARS1, AARS2, AASS, ABCA1, ABCB1, ABCC1, ABHD12, ABHD16A, ABHD4, ABHD6, ACE, ACE2, ACER1, ACHE, ADGRG6, ADI1, ADIPOQ, ADPRS, ADRB1, AFG3L2, AGER, AIF1, AIFM1, AKR1B1, AKT1, ALAS1, ALB, ALDH18A1, ALMS1, ALOX12, ALS2, AMACR, AMPD2, AMPH, AP4B1, AP4E1, AP4M1, AP4S1, AP5Z1, APCS, APEX1, APEX2, APLF, APOA1, APOB, APOE, APP, APTX, AQP4, ARHGEF10, ARL6IP1, ARSA, ATAD3A, ATAD3B, ATAD3C, ATF3, ATL1, ATL3, ATM, ATP12A, ATP13A2, ATP4A, ATXN1, ATXN10, ATXN2, ATXN7, AURKA, AVP, AXL, B2M, B4GALNT1, B4GALNT3, BAG3, BCHE, BDNF, BHMT2, BSCL2, BTN1A1, C3, C9orf72, CACNA1A, CACNA1B, CACNA1H, CACNA2D1, CALCA, CALHM3, CAPN1, CASP3, CASP9, CAT, CCK, CCL2, CCR5, CCT5, CD19, CD38, CD4, CD68, CD86, CD8A, CDKN2A, CDRT15, CDRT4, CEP70, CERS3, CERS5, CERS6, CFAP276, CHAT, CHM, CHRM2, CISD2, CLDN5, CNFN, CNTN1, CNTN2, CNTNAP1, CNTNAP2, COA5, COA7, COMT, COQ8A, COX6A1, CP, CPSF4, CPT1C, CRP, CSF3, CST3, CTLA4, CTTNBP2, CWC22, CXCL10, CXCL8, CXCR2, CXCR4, CYP17A1, CYP2C8, CYP2U1, CYP7B1, DAPK1, DARS2, DBH, DCAF8, DDHD2, DEGS2, DENND2C, DGUOK, DHH, DHTKD1, DLAT, DMAC2L, DMAP1, DMXL2, DNA2, DNAJC30, DNER, DNM2, DNMT1, DPP4, DPP6, DPYD, DPYSL5, DST, DSTYK, DUSP16, DYNC1H1, DYNC1I1, DYTN, ECSIT, EDC4, EDN1, EED, EGR2, ELP1, EME1, ENTPD1, EPO, ERCC1, ERCC3, ERCC4, ERLIN1, ERLIN2, F2, F3, FA2H, FADS3, FARS2, FBXL4, FBXW10B, FCGR2B, FCGRT, FEN1, FGD4, FIG4, FOXR2, FXN, GAD2, GAL, GALC, GAN, GAP43, GAPDH, GARS1, GAST, GBA2, GBF1, GCG, GCH1, GDAP1, GDNF, GFAP, GFRA1, GHRL, GIP, GJA9, GJB1, GJB3, GJC2, GJE1, GLA, GLDN, GLI1, GLP1R, GNAT3, GNB4, GPT, GPT2, GRK1, GRM5, GSN, GSTP1, HARS1, HBA1, HBA2, HGF, HINT1, HINT3, HK1, HLA-DRB1, HMGB1, HOXD10, HS3ST3A1, HSPB1, HSPB3, HSPB8, HSPD1, HTR2C, IAPP, IARS2, IBA57, ICAM1, IFNA1, IFNB1, IFNG, IGF1, IGF1R, IGHMBP2, IGLON5, IL10, IL12B, IL17A, IL1B, IL2, IL4, IL6, INAVA, INF2, INS, INSR, ITIH4, ITM2B, JPH1, JUN, KARS1, KIF1A, KIF1B, KIF1C, KIF5A, KLC2, KLHDC9, KLHL11, KNG1, L1CAM, LEP, LEPR, LGI1, LIG1, LIG3, LIG4, LINGO1, LITAF, LMNA, LRSAM1, MAG, MAP3K15, MAPT, MARS1, MARS2, MBL2, MBP, MED25, MFN2, MGAM, MGLL, MGME1, MKI67, MLN, MLNR, MME, MMP2, MMP3, MMP9, MOG, MORC2, MOSMO, MPND, MPO, MPV17, MPZ, MRRF, MT-ATP6, MT-CO1, MT-CO3, MT-CYB, MT-ND1, MT-ND2, MT-ND3, MT-ND4, MT-ND4L, MT-ND5, MT-ND6, MTMR2, MTUS1, MTUS2, MUS81, MUSK, MUTYH, MYH14, MYO5A, MYOM2, MYOT, MZT2A, MZT2B, NAGLU, NCAM1, NDRG1, NDRG2, NDRG3, NDRG4, NDUFAF4, NDUFC1, NEFH, NEFL, NEIL1, NEIL2, NEIL3, NF1, NF2, NFASC, NGF, NHEJ1, NINJ2, NIPA1, NMNAT2, NOS1, NOS3, NPPA, NPPB, NPY, NRAS, NRCAM, NSUN3, NT5C2, NTF3, NTHL1, NTRK1, OGG1, OMP, OPA3, OPRM1, OR51S1, ORMDL1, ORMDL3, P2RX3, PARP1, PCDH9, PCDHA11, PCDHA5, PDE5A, PEX7, PGAM2, PHYH, PIK3C2A, PLA2G6, PLEKHG5, PLP1, PMP2, PMP22, PNKP, PNMA2, PNPLA6, POLB, POLG, POLG2, POMC, PPARD, PPY, PQBP1, PRDM12, PRDM9, PRICKLE3, PRKCE, PRKDC, PRKG1, PRNP, PRPS1, PRTN3, PRUNE1, PRX, PSD3, PSEN1, PSMB1, PTH, PYY, RAB3GAP1, RAB7A, RAD9A, RARA, RARB, RBBP8, REEP1, REEP2, REN, RETREG1, RFC1, RGL1, RHOBTB2, RNASEH1, RNF112, RPIA, RRM2B, RTN2, RXRA, S100B, SACS, SAMD15, SAMD8, SARM1, SBF1, SBF2, SCN10A, SCN11A, SCN8A, SCN9A, SCP2, SCUBE1, SDC1, SDHAF1, SEPTIN1, SEPTIN10, SEPTIN11, SEPTIN12, SEPTIN14, SEPTIN3, SEPTIN4, SEPTIN6, SEPTIN7, SEPTIN8, SEPTIN9, SERPINB2, SERPINE1, SETX, SGCE, SGK1, SH3TC2, SI, SIL1, SIT1, SLC12A6, SLC25A19, SLC25A26, SLC25A4, SLC25A46, SLC2A4, SLC33A1, SLC52A2, SLC5A2, SLC5A4, SLC5A7, SLC6A2, SLX1A, SLX1B, SMCO4, SMN1, SMN2, SNCA, SOD1, SOD2, SORD, SOX1, SOX10, SOX8, SPART, SPAST, SPG11, SPG21, SPG7, SPRED1, SPRTN, SPTLC1, SPTLC2, SPTSSB, SSB, SSBP1, SST, STK39, STOML3, SUCLA2, SUCLG1, SURF1, SUZ12, TAC1, TCF4, TDP1, TDP2, TECPR2, TEKT3, TFG, TGFB1, TH, THAP1, THBD, TIMMDC1, TLR4, TMEM240, TNF, TNFRSF10A, TNFSF13B, TNFSF8, TNRC6A, TNRC6C, TOP1, TOP1MT, TOP2A, TOP2B, TP53, TP53BP1, TPO, TRIM2, TRIM21, TRMT5, TRPA1, TRPV1, TRPV4, TTC19, TTPA, TTR, TVP23B, TWNK, TYMP, UCHL1, UCHL3, UNG, USP15, VAMP1, VCP, VEGFA, VIP, VPS37A, WASHC5, WNK1, XAGE5, XK, XPA, XRCC1, XRCC4, XRCC5, XRCC6, YARS1, ZBBX, ZBTB25, ZFYVE26, ZFYVE27, ZIC4, ZSCAN20

Column: 12883_2024_3589_MOESM2_ESM.xlsx-Shared_DEGs-Symbol
Genes (15): C9orf72, DMXL2, HSPA5, IL1B, LRRK2, MRPL22, NDUFS5, PEMT, PFDN2, PTPMT1, RIPK3, SGK1, TNFRSF10A, TRNT1, USP15

Column: 12883_2024_3589_MOESM3_ESM.xlsx-Sheet1-Supplementary_table_3_PPI_data_of_19_shared_DEGs_associated_with_either_mitochondrial_dysfunction_or_PND_from_STRINGdb
Genes (11): C9orf72, GART, GATD3, HSPA5, IL1B, LRRK2, MARS1, MRPL22, NDUFS5, PEMT, RIPK3

Column: 12883_2024_3589_MOESM3_ESM.xlsx-Sheet1-Unnamed_1
Genes (14): HSPA5, IL1B, LRRK2, MARS1, MRPL22, NDUFS5, PEMT, PFDN2, PTPMT1, RIPK3, SGK1, TNFRSF10A, TRNT1, USP15

Column: 12883_2024_3589_MOESM4_ESM.xlsx-Sheet1-Unnamed_1
Genes (17): C9orf72, GART, GATD3, HSPA5, IL1B, LRRK2, MARS1, MRPL22, NDUFS5, PEMT, PFDN2, PTPMT1, RIPK3, SGK1, TNFRSF10A, TRNT1, USP15

Column: 12883_2024_3589_MOESM5_ESM.xlsx-ceRNA-Unnamed_1
Genes (51): AR, ASXL1, BHLHE40, BMAL1, BRD4, CEBPA, CEBPB, CHD2, CREB1, CTCF, EGR1, ELF1, EP300, ERG, EZH2, FOXA1, HIF1A, IRF1, JUND, KDM5B, KLF1, KLF11, KLF5, MAX, MED1, MYB, MYBL2, MYC, MYCN, NIPBL, PPARG, RELA, REST, RUNX1, RUNX3, SIN3A, SP1, SREBF1, STAT1, TAF1, TBP, TCF12, TF, TFAP2C, TP53, TP63, TRIM28, WDR5, YY1, ZEB1, ZEB2

Column: 12883_2024_3589_MOESM5_ESM.xlsx-ceRNA-Unnamed_3
Genes (8): C9orf72, DMXL2, GATD3, LRRK2, PEMT, PTPMT1, SGK1, USP15
